Paper: PMC8426639
Gene lists read by software from the paper's tables and supplementary files (Rummagene). Names were converted to human gene symbols, whatever the organism studied; row order is not kept.

Column: JDR2021-5445349.nxml--Gene_ID
Caption: hub genes were MYL3, ACTN2, DMD, PDLIM3, LDB3, MYH1, MYOM2, MYOT, CASQ2, and CAPN3 (**Table 2**)  Degree of top 10 genes in top moduleMYL3ACTN2DMDPDLIM3LDB3MYH1MYOM2MYOTCASQ2CAPN3
Genes (10): CASQ2, ACTN2, DMD, CAPN3, MYOM2, MYOT, MYH1, PDLIM3, LDB3, MYL3
